Paper: PMC12082110
Source: Rummagene, which extracts columns of genes from supplementary tables. Genes are given as human symbols even where the study used another organism, and not in the table's order.

Column: BNEO_NEO-2023-000115-mmc3.xlsx-Sheet1-Unnamed_0; BNEO_NEO-2023-000115-mmc3.xlsx-Sheet1-Unnamed_5
Genes (29): ABL1, ASXL1, BCOR, BCORL1, BCR, CBFB, CEBPA, DNMT3A, ETV6, EZH2, FLT3, GATA1, IDH1, IDH2, JAK2, KMT2A, KRAS, NPM1, NRAS, PML, RARA, RUNX1, RUNX1T1, SETBP1, SF3B1, SRSF2, TET2, U2AF1, ZRSR2
